Paper: PMC7022656
Gene lists read by software from the paper's tables and supplementary files (Rummagene). Names were converted to human gene symbols, whatever the organism studied; row order is not kept.

Column: antioxidants-09-00004.nxml--Name
Caption: genes (that contain the ARE consensus sequences in their promoter regions, as listed in **Table 2**)  ARE and AP1-binding sites within -5 kbp to TSS and to TIS of ER-stress gene promotersBIP/GRP78PERKATF6ChopIRE1XBP1ATF4
Genes (5): ATF4, ATF6, EIF2AK3, ERN1, XBP1
